Paper: PMC2873476
Gene lists read by software from the paper's tables and supplementary files (Rummagene). Names were converted to human gene symbols, whatever the organism studied; row order is not kept.

Column: 1471-2164-11-252-S1.XLS-S1-Additional_file_1_Table_S1_Amplicons_F_GS_FLX_S_Sanger_sequencing_primers_and_their_locations_in_the_human_genome
Caption: PCR methods have been established to generate 8 DEFB specific amplicons (F**1**)  Additional file 1Amplicons (F = GS FLX/S = Sanger sequencing), primers and their locations in the human genome. PCR products (amplicons), primers used for their amplification and chromosomal locations (NCBI build 36.1, hg18) of the amplified regions. MSVs and amplicons. Analyzed multisite variations (MSVs), their rs numbers and chromosomal locations according to SNPdb build 130 and NCBI build 36.1 (hg18), respectively. Numbers of assembled GS-FLX reads per amplicon (F1 to F8) and DNA (run1 and run 2). Assembled 454 sequences from 2 GS FLX runs per DNA and amplicon. Haplotypes and haplotype calls (HCs) for GS-FLX runs 1-2 and PCR/cloning. Haplotypes, haplotype calls (HCs) and their fraction per DNA and MSV combination, derived from GS FLX runs 1 and 2 and Sanger sequencing of cloned PCR products. Haplotypes (HTs) by MSV combinations. Haplotypes and total number and fraction of haplotype summed up from all DNAs sequenced in GS FLX runs 1 and 2. Haplotypes by DNA. Identified haplotypes per DNA and amplicon, highlighting the most abundant haplotypes. Individual DEFB copy numbers (CN) derived from the ratio of haplotype calls (HCs) per MSV combination and comparison with CNs by other methods. Estimation of of the DEFB cluster copy number (CN) from the ratio of haplotype calls (HCs) per DNA and amplicon and comparison of with CNs determined by MLPA and different paralogue ratio tests. Haplotypes and haplotype calls (HCs) for GS-FLX run 3. Haplotypes, haplotype calls (HCs) and their fraction per DNA and MSV combination, derived from GS FLX run 3 (ultra-deep sequencing). Individual DEFB copy numbers (CN) derived from the ratio of haplotype calls (HCs) per MSV combination from run1+2 versus run3. Individual DEFB copy numbers (CN) for 4 DNAs in comparison between GS FLX run 1+2 versus GS FLX run 3 (ultra deep sequencing)  Click here for file
Genes (7): ATP5PF, F5, F3, PSMD1, F7, F8, F2
